Gene lists read by software from the paper's tables and supplementary files (Rummagene). Names were converted to human gene symbols, whatever the organism studied; row order is not kept.

Genes (8): KLF14, SLC12A5, CNGA3, LIN28B, SST, CHGA, GREM1, PRLHR
Column: 12864_2025_Article_11713.nxml-Table_2-Related_gene

Paper: PMC12124079
